Paper: PMC11794527
Source: Rummagene, which extracts columns of genes from supplementary tables. Genes are given as human symbols even where the study used another organism, and not in the table's order.

Column: fimmu-16-1492000.nxml-Table_3-Genetic_locus
Genes (6): CARD9, CD40LG, IL2RG, ADA, STAT1, STAT3
